Paper: PMC5760553
Gene lists read by software from the paper's tables and supplementary files (Rummagene). Names were converted to human gene symbols, whatever the organism studied; row order is not kept.

Column: table_4.docx-0-
Caption: Click here for additional data file
Genes (10): KIR3DS1, KIR2DL3, KIR2DS4, KIR2DS3, KIR2DS5, KIR2DS2, KIR2DL1, KIR2DS1, KIR3DL1, KIR2DL2
